Paper: PMC6420765 (part 3 of 8)
Gene lists read by software from the paper's tables and supplementary files (Rummagene). Names were converted to human gene symbols, whatever the organism studied; row order is not kept.

Column: 12864_2019_5550_MOESM7_ESM.xlsx-D0_vs_D15-Unnamed_5
Caption: 0.05, − 1 ≥ logFC ≥1 and ribosome-free and polysome-bound data combined (Additional file **7**)  Polysome-bound and ribosome-free RNA-seq data of D0 vs. D15 comparison (FDR < 0.05). (XLSX 3849 kb)
Genes (1484): DIAPH3, MTMR12, ARL4A, COA7, CGREF1, CNOT9, ZNF649, ANKRD35, C4orf46, NUDT15, NAP1L2, RUMY4, TTC39C, EIF4E1B, RASGRF2, TERT, KCNS1, PDZD4, HYLS1, PDPN, IL20RA, TRNT1, CLN6, B3GAT1, KIF2C, TICRR, CYB5R2, CDC6, HLA-DRA, F3, MARVELD3, COBL, CENPW, LARS2, PPM1E, AEN, SALL2, TTF2, ZNF691, TAF4B, PRPS2, BIRC5, MCM10, CGAS, FUS, BMERB1, CDCA8, ZGRF1, ASPM, SHISA9, ICAM3, NOL11, SALL3, NME1, ZNF852, G3BP1, SKA3, TCF19, PF4, GRM4, UST, A2ML1, LIPT1, BTD, GNPDA1, VENTX, FBLL1, PPP1CC, PCDHAC1, EGR2, EMG1, NEFM, RCC2, SMPDL3B, FANCI, PLK1, DDX25, SLC20A1, AGBL2, SYT4, ZDHHC22, ARL6IP6, SLC43A1, FUT9, CCDC150, LMNB1, ZNF239, SLC68A1, TRPC4, GEN1, PSAT1, CHRDL1, GABRB3, CDC7, TCEAL2, SRSF2, ZSCAN10, ATL1, FBXO2, CARMIL2, ZNF814, PCLAF, GFPT2, ZNF300, SLC25A13, MCTP1, ASS1, SPDL1, NLRP2, CPEB1, LYPLA1, RASGEF1A, PHAX, DUS2, ZNF488, HTR7, BICDL2, NOC3L, NODAL, TEAD4, ANO2, HCK, HMGB3, PLAAT5, TMEM131L, RPN2, DNMBP, ADISSP, SRSF10, AGPAT5, SNRPN, GSAP, SPC25, DENR, FADS3, RMI2, MAGI2, NAE1, XG, CEP72, CYP4F22, C1QBP, PRSS21, GLYATL1, TRIM36, TMEM132B, GNPTAB, MUTYH, GINS3, ATPSCKMT, MCUB, TRIM59, RGMA, RUMY2, NXT2, SRPX, NOP56, MCM7, SLC2A6, LRRC75A, ARHGAP19, BBS9, TSGA10IP, UBE2G1, OIP5, MTHFD2, SMARCD2, BATF3, PALM3, CEP128, MSH6, MMP19, KLK13, DDX39A, TOR3A, TSLP, PCNX2, EOMES, UNG, POU2F2, ZNF501, CHRNA9, PTCHD1, CDC25C, HELLS, ASNS, ZNF502, GLIPR1L1, PREX2, PIF1, INTS7, DPP10, COL4A4, DGKB, ANOS1, MYCN, PCDH1, CPO, ERVMER34-1, BLM, EIF5AL1, PI4K2B, TLCD1, AGTPBP1, LRP8, FANCB, SPART, PPP2R2B, HLA-DMB, RABEPK, CXCL1, SCAMP5, VSIG1, HRK, MOB3B, LHX1, GJB7, ZIK1, GDF3, TTC9, CNIH2, RFWD3, FBXO28, RNF138, QPCT, FIRRM, WDR53, PRMT3, PITPNC1, BDNF, NIP7, GLT1D1, MCU, ESYT3, GJA1, AAGAB, PLSCR1, ZNF121, TSACC, ARAP3, SMC6, CYP27B1, FOXD3, VRTN, NDC80, SGO1, RIF1, HTR1D, SKP2, DYDC2, MANEAL, NLE1, NANOG, AJAP1, GPR3, TPX2, CEP43, SGSM1, RAB3B, MPV17L, CDC16, MYO19, PCDH11X, ZFP69B, RBM12, SLC16A9, L2HGDH, MREG, TXLNG, DNAJC11, ETV4, ELOVL5, FAXC, FCRL5, C1orf116, ELOVL7, LPO, ZFHX2, CCM2L, TMEM74, HMGN5, MEGF10, SCN2A, ZNF215, TRIP13, GALNT12, RNF182, SEH1L, TSLIG3A, DOCK3, CYP2S1, MDGA2, TNNT1, TMEM151B, MUC12, FGF12, AXIN2, FANCL, UGP2, SALL4, RASGRP4, PRKCI, LIN28A, SYT6, ADSS2, ZNF681, MFSD6L, BAX, IGSF21, CARS1, RAD54L, F2RL1, THBS4, COQ2, CSE1L, ZWILCH, LINGO2, SNRPD1, UGGT1, CHST8, ZNF587B, CCDC172, ALDH1L2, FBXO41, TRPA1, ALDH1B1, GPR19, POLE2, GNAZ, EGR3, ALDH1A3, SPC24, TRIM71, TUBA4A, MICB, NT5DC3, PAPSS2, CDH1, FKBP1B, PDSS1, TNS4, RASAL1, JAKMIP1, NUP88, FMNL2, SPAG5, RUVBL1, HMMR, ATXN7L1, PPT1, POU3F1, SLC7A11, BRCA1, LGALS12, AOX1, SAMHD1, HROB, BEST2, CARMIL3, TMEM200A, SHC3, HENMT1, E2F1, VAV1, CLEC4D, CKS2, B3GNT2, CFHR3, DEPDC1, RAD51D, NPY1R, TANGO6, DSN1, CRYBA4, KIF20A, CPSF2, STIL, RTN4RL2, APELA, ENTPD2, ZNF749, BCL11A, CDCA7L, FAM131B, IGSF8, KAT7, TPD52, ARFGEF3, C6orf132, PNP, PHLPP1, TRPM3, NRIP3, TMEM126A, DNA2, CRIP3, CACNG7, CCN2, JADE1, ITGA6, PSMG4, SIRAL1, POP5, RARG, CUZD1, TSR1, SEC11C, AUNIP, EARS2, RAD51AP1, ZNF331, GDAP1, DDX46, RNF175, ARHGEF39, COCH, LHFPL4, ZRANB3, TMEM132D, SUV39H1, ADCY2, FAM24B, RTP1, GMDS, TDP1, GLMN, WASHC4, WDHD1, PCK2, LARS1, TACC3, DUT, GDAP1L1, JADE2, E2F7, CDKN3, CST2, MARS2, GINS4, NIF3L1, VRK1, TRIM22, TMEM165, KIF3C, HES3, BCAT1, IQGAP3, MT1X, MCM3, TMSB4X, FGFR4, ASF1B, CXCL3, CLDN6, PKD2, CTSV, HUS1, P2RX5, CALN1, BOLA3, XRN2, NUS1, ZNF559, ADRA2A, ESRP1, TUBB4A, KPNA2, FAM135A, RAD54B, SLC13A3, ZNF551, CHAC1, CST4, RFC5, CTSC, NAP1L3, SURF2, TRIAP1, STXBP5L, SLC38A5, NR6A1, HASPIN, GSDME, SHISAL2B, KIAA0825, DNMT3B, ZNF695, TMPRSS11E, CPSF3, PTTG2, IL34, GINS2, DPY30, MCM2, BICD1, WDR35, ANKRD29, SUV39H2, ANAPC7, SSTR2, STRBP, HSPA2, S1PR5, SACS, NMU, MTHFD1, DCLK1, FGD4, GAL, HPGD, AURKB, GYG2, GCNT2, ZBTB3, OLFM2, ZNF202, FUT2, KNOP1, ACTB, SMARCD1, ZNF90, NOL10, NTRK3, RRAS2, CABLES1, CDA, FST, ATP8A2, DDIAS, TIPIN, TRIM24, NOP58, INTS13, SLC7A8, PRR19, KDM4A, ZNF732, TRPC6, GABRA5, SPRY4, CENPL, TNFSF11, PPCDC, IMP3, ZNF730, HERC5, NUP85, ALPL, NUF2, DPPA4, HJURP, POLQ, CRMP1, MTA3, PSMC5, DOCK5, ALG8, DHRS11, TBC1D16, ASCC3, SECISBP2, TIGAR, TOR1B, MAP4K1, HMSD, URB2, CDK5R1, CAPRIN2, PPM1N, FAAH2, RAB3C, ST6GALNAC5, TRNP1, ERLIN1, GNL3, TESMIN, CPNE9, CEP70, DDX21, CAVIN4, ERCC8, TENT5B, C1GALT1, SFRP2, TOPORS, CCN1, MKI67, NPL, DPYSL3, IL12RB2, ZNF486, GLP1R, SLC6A9, KIAA0040, ZNF519, PARD6A, DNAJB6, CYB561, FGFR1, ENHO, KCNK5, MSH2, ATP1B3, ST8SIA3, SLC52A3, ZP3, UCHL1, DCPH1, HNRNPAB, CYP26A1, ZIC3, TARS1, CORO1A, TMEM178B, KIF11, DDX28, B3GNT4, CCNA1, ZNF134, NUDT11, RHEBL1, ARHGAP9, FOSL1, HTR2C, LPAR3, EPHX3, L1TD1, CKS1B, PRPS1, AURKA, ZNF57, COL5A3, RTBDN, MCM6, NUP35, EFCAB10, FAM124A, EIF2AK2, MED1, DPPA2, FAM111A, DAZL, FBXO5, PCDH10, NELL2, ARRB2, ZBTB39, RAB15, KNTC1, HACL1, CHRNA5, ZNF577, FAM169A, NSG1, TMEM125, HPS3, TM7SF3, SPTSSB, CCDC18, FOXH1, LRRC3B, TRDMT1, FHDC1, SLCO5A1, MYBL2, PPM1H, PDP1, TRAIP, H2AZ1, AVEN, TCL1A, EPCAM, CAPG, KLKB1, FUT1, GEM, PPP2R1B, IL23A, SRRM3, DBNDD1, KCNS3, PKIB, ZFP36L2, ADA2, CCT5, HS3ST2, VASH2, NDC1, PCED1B, FRAT2, KIFC1, TRAF5, LARGE2, CHRNB4, MRS2, CLDN10, SRD5A3, SFXN2, MAPK8IP1, DEPDC7, MAP2K6, TBC1D31, TMEM64, EXOC2, TCERG1L, RASL11B, PODXL2, PRDM14, ZSCAN2, RNASEH2A, PANX1, RDM1, SYT3, SNAP23, TRIM6, TRMT10C, KIF4A, KLK1, QSOX2, UCK2, PAFAH1B3, ACSBG1, LRR1, LRRC8D, MAD2L2, GALNT13, POU5F1B, NLN, PLPP2, PLPP1, BCAN, CDHR1, MELK, FAM111B, STC2, OLFM1, ECT2, FAM149A, TERF1, KDM2B, FA2H, CAPN11, FANCD2, PIP5KL1, GPR63, LRIG1, C1orf94, AP1M2, TOP2A, SLCO4A1, NFASC, ETV5, SEL1L3, PAK1IP1, RFC2, ZNF398, SHFL, LRRN1, MRPL11, HECW1, BEND3, CEP15, GNG4, GJC3, EGR1, ATRNL1, PTAFR, HNRNPA1, GASK1A, TMPO, LSM5, SCG3, OSBPL10, SLC4A11, DIAPH2, RGS17, PYGL, GRB10, EPHA1, ADAR, CELSR3, GLDC, SLC7A3, CENPH, SPRY3, NLGN4X, VIPR1, DNAAF10, TAC1, UBE2C, EXOSC2, C18orf54, RLN2, CSMD2, ZNF367, TALDO1, TMEM218, MCM4, DTX1, ZMPSTE24, NUP155, CCNF, CHEK1, PPM1B, AIF1L, WDR76, NEFL, PLK4, XRCC2, INHBE, PLAAT4, ZNF43, SRSF7, RDH12, HSD11B2, CIT, AP3S1, USO1, NOP2, SHISA6, CTPS1, USP44, CACYBP, PIK3CB, FEN1, SHCBP1, ZNF81, SNX22, ATP10A, RHBDL3, NPY5R, GRM8, HNRNPA2B1, XPOT, TRA2A, CENPU, TDRKH, TPST2, PPP2R2C, MRPL42, KCNG3, CECR2, WDCP, CENPO, FKBP4, CNTNAP3, GALNT7, BNC2, ITPRID1, NHS, CIP2A, ABCC4, DCAF13, TMEM171, TMEM177, PPP1R17, HESX1, METTL3, PIM2, TEDC2, CCNE1, PUS1, FAM221A, SRP9, WSCD1, USP48, CCDC169, GARIN1B, BMAL2, IRAK1BP1, LRGUK, TACR3, FOXM1, OTX2, PAQR4, POLR1G, CCNYL1, TIMELESS, NUDT10, PMEL, CCL26, ACTL6B, EEF1E1, CHRAC1, CDC45, FANCG, NTNG1, CHST9, GRPR, SRM, CHEK2, PLAAT3, DLEU7, RAB17, CXCL12, UBA2, NETO1, RFLNB, TUBB2A, TNMD, DAXX, CDK1, KCND2, GRTP1, RIOX1, ALKAL2, M1AP, PDE6G, CENPA, FABP6, RRP15, SAE1, THY1, KDF1, PTPRG, LY75, GNPNAT1, RPS6KA1, PTRH2, GULP1, SH2B3, IL15, TUBB2B, EEF2KMT, AQP4, MYBPC2, MAMDC2, SYT14, GPATCH4, NALF2, RPRM, FLVCR1, STEAP1B, KIF23, RDH11, SP8, NABP2, KCNK17, NEIL3, RPSA, ACP5, CCDC112, TIMM8A, DHX35, GTF2H2, PTPRN, ZNF613, DPF1, PGD, ACAT2, IARS1, QSER1, TIMCC, CRYBB1, RPSA2, CCNB1, NSUN7, ADNP2, ERCC6L, RAB26, AUTS2, MICAL1, PRIM2, ZNF334, POLR1F, GSKIP, C8orf34, ORC1, GDPD2, SCN5A, CADM3, UMPS, NUDT1, KRTCAP3, MAP7, MTF2, NIPAL1, BUB1B, SYT17, DBF4, SETD6, SMIM24, ELAPOR1, AEBP2, MTFR2, LYAR, GABRQ, HPSE, MEDAG, RFC4, PAK1, GTF2E1, RUNDC3A, GGCT, MRPS27, PRKCG, CHD1L, LCK, RAB39B, WARS1, GAL3ST4, SCN8A, TLCD3B, CAPN13, LRAT, MYO1E, DSEL, IGSF9B, CRACR2A, FBN3, GPR27, ZNF544, GCNT1, XPO6, CITED1, UGT8, BSPRY, TK1, DLGAP5, SINHCAF, CKMT1A, PTTG1, TOP1MT, CABYR, TOE1, TSPAN33, OTULINL, CDH8, CENPF, RAD51, DGKK, GNA14, OTUD6B, MDN1, CHP2, DNAH3, CHST4, ABHD12B, MUC3A, ZMYND8, MYB, CHST2, GCDH, IFITM1, PARPBP, AK5, PLPPR5, SRSF3, KIF14, RRM2, CCNC, POC1A, PSME3, RPL39L, STK32B, TMEM108, MOCOS, LRRTM4, SPINK2, GPR143, PCNA, UTP4, HTR3A, ALG6, MCOLN2, RBFOX3, EAF2, MID1IP1, IDO1, CNMD, UGT3A2, GPC4, MPHOSPH6, MB21D2, FZD5, SYT5, MTERF1, ZFP42, ADAM22, IPO5, PAICS, WNT8B, EPB41L4B, PIK3R5, YEATS4, PSMC3IP, SCG2, STEAP2, AMD1, ACAD8, CALM1, UNC5A, CDX4, RBFA, JPH4, RAI14, FAT3, IL17RD, BLOC1S2, PPP4R4, BRIX1, DHTKD1, PNMA2, CTH, PHOSPHO2, ALPG, CRLF1, FGF2, EIF5A, SOCS2, IER2, FLAD1, CD24, VSIG10, SOX2, VAT1L, TSLIG1, AKAP7, ZIC2, CDC20, STEAP3, CRABP1, RAN, POLE, SMYD5, GAP43, COMMD7, DTD1, ZWINT, MCL1, PIMREG, RHOV, CCKBR, CRIPTO, KIF1A, SCG5, CST1, ATCAY, TC2N, CKMT1B, HSPA8, CLU, MATK, MYO10, TTLL6, C2orf69, SCNN1A, RUMY1, SCNN1G, SYNCRIP, MYC, ZNF93, STIMATE, BMP6, ABHD17B, APBB2, DKC1, ASH2L, SLC35D3, FOXA3, PRPS1L1, CCNA2, RRS1, ZNF485, BUB1, HES6, GLIPR2, SUSD3, TKT, SH2D5, GPM6B, TTC39B, LTV1, GALNT3, TAF5L, GRIK4, DRAXIN, IZUMO2, HDX, CEP55, TGIF1, VEPH1, RAP1GAP2, RHNO1, MATN3, FSD1, LPAR2, LCTL, PIGW, MTHFD1L, ENPP1, FOXI3, RPL7, B3GNT7, CDCA3, UCMA, CER1, TMEM59L, RMI1, PWWP2A, RBPJ, WDR5, JARID2, NCAPH, RNASET2, PSMB9, MGME1, FLVCR2, BEND4, CNIH4, LCN2, LRRC2, ZNF589, PAMR1, ARHGAP11A, PTPN2, SPTBN4, IGF2BP3, KIF18B, TIMP4, POU5F1, MRTO4, EXO1, CCDC77, GLI1, MEIOB, PRKX, PSRC1, YARS1, SACK1D, ABRACL, FGF4, MT1F, ADAMTS16, PYCARD, AMPH, CD200, SNRNP40, TVP23A, MAL2, ERAL1, SHLD3, CDCA7, SYN2, PLEKHG4, MMP24, PHC1, KHDRBS3, NR1I2, HHLA1, ZNF92, GPR176, GALNT17, RND2, TMA16, FGF19, POLR2D, CENPE, HAS3, SIRT1, ABHD17C, PSIP1, THEMIS2, ZNF770, GSPT2, LZTS1, TMSB15A, SLC7A10, B3GALT1, UXS1, ITPK1, TMEM158, OLFML3, FANCA, POLR3G, SCN4A, NKAIN1, HSD17B4, TRABD2A, ECEL1, CHAC2, PYM1, STMN3, NPTX2, RPEL1, TCF7, TRA2B, AP1S3, DCP2, C12orf56, ORC6, TAGLN3, TLE1, UPK1A, LONRF1, LARP1B, LPCAT3, ZBTB14, RASAL2, CXCL5, TROAP, KIF20B, TRIML2, RANBP1, SKA1, TMC1, MGAT5B, PLAU, ZDHHC23, FAM78B, TIGD4, DCAF12L1, MGAT4C, CDH26, CRLF3, CACNA1B, SS18L2, POLA1, FARSB, AKIRIN1, PUS7, WDR89, SEMA6A, OSBPL1A, CACNB4, DDX11, MFSD2B, KCTD14, MGST1, GPR160, RAB39A, IDH1, ZBTB24, ASRGL1, NALF1, RBM47, HPRT1, ZIC5, EMB, NECAB1, ENSA, UBE2F, GINS1, POP7, GLB1L2, RABGAP1L, ZNF525, GPHA2, WDR12, PODXL, ACOT7, FAS, GLB1L3, SCLY, CACHD1, DEPDC1B, LHX6, GRID2, INSM1, PSMB8, SERPINB9, TCEA1, TAP2, HMGA1, SLC66A3, MYO5C, ZNF878, ITGA2B, ACTL6A, NFE2L3, COX6B2, ALG13, CHAF1A, ADGRL3, HLA-DOA, KITLG, KLHDC7A, SEPHS1, KLRG2, RPS26, TTK, RFC3, CENPK, NEK8, ZYG11A, RGS2, AP3B2, CCNB2, SLTM, KIF5C, HSH2D, MMP25, NUP205, ZNF273, GABRA3, RNF125, PRIM1, JPT1, UNC5D, UBE2T, CEBPZOS, G2E3, CDS2, ZNF114, ADGRG2, KIF5A, RPRD1A, FAAP24, PTPRZ1, KCNQ2, NUSAP1, SPECC1, FOXO1, HYCC1, ANLN, VSTM2B, CHGA, DOC2A, CXCL6, CAMKV, PHGDH, CPNE7, DSCC1, CENPN, ZNF281, CD53, FHL1, EDNRB, SNTG2, SOX21, NDUFAF7, SCGB3A2, NOP16, PROK2, ZNF675, CHST6, CFAP95, AASS, SNX10, TOX, BRIP1, PLA2R1, FXYD7, VOPP1, SPIB, KIF18A, ZNF347, ZNF620, CTBP2, CXCL2, METTL8, TTYH1, CDC25A, ZNF146, DTL, MRGPRF, TMA7, TRMT2B, SUMF1, PFAS, METTL1, SH3GL2, INA, FABP5, WDR77, GPRIN2, PMAIP1, PAQR5, MEGF11, USP9X, CDCA5, ENOPH1, PRDX4, LEFTY1, POLA2, TAP1, TNFRSF8, C16orf89, RELL2, UNC13A, MAP3K21, PLP1, KNSTRN, GPRC5B

Column: 12864_2019_5550_MOESM7_ESM.xlsx-RNA_related-RNA_related_genes_-_ENRICH_R_-_DOWN-regulated_genes_on_polysome-bound_and_ribosome-free_samples
Caption: 0.05, − 1 ≥ logFC ≥1 and ribosome-free and polysome-bound data combined (Additional file **7**)  Polysome-bound and ribosome-free RNA-seq data of D0 vs. D15 comparison (FDR < 0.05). (XLSX 3849 kb)
Genes (141): UTP15, LAS1L, RPL4, RPS20, MRPL51, LARS1, IARS1, HBS1L, MRPL47, UTP20, RPS25, RPS24, RPS15A, RPL39, FBL, RPL36A, HEATR1, PNO1, RPL6, RBM3, MRPL3, MRPS17, NOP16, AARS1, LARS2, RPS10, YARS2, RPL12, MARS2, WARS1, RSL24D1, RPS17, RPS29, RPL23A, IMP3, MAPKAPK5, MRPL11, RPL38, NIP7, YARS1, RPS26, LTV1, RPL13A, RPL7A, RPS13, NOLC1, UTP3, RPL32, WDR74, EEF1E1, RPL26, CARS1, RPL11, TMEM33, UTP18, DCAF13, RPL34, RPS3A, RPL27, BYSL, EMG1, RPL22L1, FARSB, CDC123, RPS3, EXOSC2, RPL27A, RRP1B, EBNA1BP2, MRPL42, RPLP0, RPS7, DDX31, RPL35A, EIF4E, SENP3, GSPT1, NOL9, RPL9, NOP58, MTERF3, RPS11, EXOSC3, GRID2, MRTO4, RPS6, RPS27A, PABPC1, WDR43, MDN1, PARN, AXIN2, XRN2, DDX25, RPP40, NOP56, EEF1A1, PPA1, IGF2BP3, RPF2, ISG20L2, ABCE1, RPL14, GSPT2, NLE1, BRIX1, RNPS1, URB2, RCL1, DDX52, RRP9, DKC1, TSC1, WDR12, EXOSC8, NOL11, NIFK, DHX37, RPL18A, RAP2A, BOP1, RPL7, UTP14A, GATC, RPL23, TSR1, DARS2, EEF1B2, RRS1, TARS1, MRPL16, RPS18, RPL39L, RPL37A, ABCF1, PABPC4, MPHOSPH6, RPL3L, NPM1, RPSA, MRPL37

Column: 12864_2019_5550_MOESM7_ESM.xlsx-Metabolism_related-Metabolism_related_genes_-_ENRICH_R_-_UP-regulated_genes_on_polysome-bound_and_ribosome-free_samples
Caption: 0.05, − 1 ≥ logFC ≥1 and ribosome-free and polysome-bound data combined (Additional file **7**)  Polysome-bound and ribosome-free RNA-seq data of D0 vs. D15 comparison (FDR < 0.05). (XLSX 3849 kb)
Genes (494): EPHX2, HGD, IDH2, SULT1A1, ALDOA, SLC25A20, SLC46A1, AMPD2, AKR1C2, GSTA1, BCAT2, CKMT2, PIK3R1, CYP11A1, IDUA, LMBRD1, ITPKC, BCHE, CHSY3, GBE1, SULT1A2, AKR1D1, CHST11, CSNK1G2, NOSTRIN, SMARCD3, BLVRB, MBTPS2, PPARG, DPYD, APOB, MDH1, ANGPTL4, SULT1C4, NAPRT, CYB5R3, LPIN3, DIO3, UQCR10, MED12, TTR, LIPC, DMGDH, APOA5, SNAP25, RPS27, GPCPD1, SMPD3, AK1, GCHFR, CYP1A1, NT5M, COX14, DIO2, PDK1, SC5D, ACSF2, AKR1C3, CHST1, MPC1, B3GALT6, SLC16A8, LUM, SLC23A1, INPP4B, NR1D1, GSTM2, MPC2, ISYNA1, THEM4, ALB, ACSL5, GNG5, SLC2A5, NDUFAF3, NDUFA11, LRP2, NUDT19, RBP4, CES1, PPP1R3C, ACOT11, AK9, PPARD, HAS1, MGST3, DUOX1, A2M, AGPAT2, RFK, NCOR2, COX6B1, LCAT, CYP2D6, RPL13, B4GALT1, PTGES, VAMP2, ADCY9, STK11, BGN, ABCG2, NFYC, ALAD, PDK4, SMPD1, PRKACG, LIPE, ADHFE1, CSAD, ADCY5, IDH3A, MED13L, PNMT, NNMT, SYNJ1, PLD3, PSMF1, APOM, ECI1, KCNJ11, GNG11, FAU, PLIN2, PNPLA7, SLC25A27, ALDH1L1, GDPD3, CUBN, PDHA1, CHPT1, ALAS2, LPCAT4, GCK, MED25, ASPG, LGMN, GMPR, GPT, CPTP, ENO3, PRKACA, LPIN1, DECR1, ETFB, GSTK1, ABCB4, ACADL, AK8, B3GAT3, ACSL1, CGA, ACADVL, SULT1B1, ST3GAL1, UQCRC2, SAR1B, PLA2G4C, CACNA1D, CPT1A, SCP2, RPL29, LPGAT1, LPCAT2, PHYKPL, GPC3, HNMT, PTGDS, ITPR1, DPEP1, GALT, SGSH, UGT2B11, GALK1, GCGR, GNGT1, AMACR, MVD, COX4I1, TYMP, EPM2A, PEMT, CACNB2, PLB1, FBP2, NUDT18, ALDH1A1, LMF2, GPC6, CYP46A1, PFKP, SPHK1, GNG7, MRI1, GPC5, CES2, ESD, AOC2, FHL2, INSIG2, G0S2, MDH2, PRKAG2, RBP1, INPPL1, PLIN1, CYP39A1, GSTM3, AQP1, BHMT, ALOX5, ACACB, SCARB1, PPARGC1A, IDS, ST3GAL3, CRLS1, PSME1, SLC2A1, GPC1, RBP2, FMOD, AGXT, MAOA, NPC1L1, ESRRA, PFKM, SCD5, TECRL, ETFDH, DUOX2, MGLL, GSTO1, MED16, CYP27A1, CDK19, GNAS, MED15, ACAN, LRP12, HPD, ARV1, HK2, DECR2, NDUFC1, CARNS1, AZIN2, PFKFB4, HMGCS2, OPLAH, PEX11A, MAPKAPK2, CKM, CPNE1, NT5E, AMN, PLCD1, ST3GAL6, GNA11, UBB, ASAH1, NDUFB11, SDC3, CYP19A1, GGT5, NDUFB7, RPL18, PPARA, STS, LDHA, ACO2, HMGCLL1, ACHE, NDUFV1, NAALAD2, HSD17B14, NDUFA1, GDPD5, CHPF2, NCEH1, ADCY7, NDUFS8, AGT, APOA2, FMO1, MCEE, SGPP2, FABP1, DGAT2, INMT, PRKD1, AGRN, ADSS1, NEU4, ACSS2, CA5B, CYP26B1, ACADS, UPB1, MTHFS, GADL1, NDUFA2, ANKRD1, ABCG1, MGST2, SULT1C2, CKB, ARSD, AKT1, CIAO3, PIK3C2B, NMNAT1, SULT2A1, SLC2A2, ARL2BP, CACNB3, HYAL1, FABP3, PNPLA2, GRHL1, CYP2E1, HAGH, HSD17B11, HSD17B1, PLD6, ATP5MC3, FBP1, LMF1, IDH3G, NDUFS6, DGAT1, SARDH, ARG1, SLC27A1, HPSE2, ATP5MC2, APOE, FASN, MOCS2, UQCRB, KYNU, GPD1, SQOR, CYP24A1, ACSL3, ALDOB, ATP5F1D, HAAO, MTTP, AKR1B15, CA3, NUBP2, ST3GAL2, MBOAT2, AMY2B, CSPG4, GPI, ACMSD, COX8A, ALOX15B, ARSA, GAMT, PLCE1, RGL1, AOC3, SAT1, ARF1, ST3GAL4, APOA4, MTHFR, WWTR1, POMC, DDC, RXRA, DDAH2, SULT1E1, DEGS2, ALAS1, HSPG2, AKR1C1, CYP2J2, GYS1, CRYL1, SLC25A37, BCO2, ACOT2, NCOA6, RPS15, ACAA1, MTMR3, SLC25A12, PANK4, SLC16A3, ABCD1, PHKA1, ATP5F1E, NDUFB5, CYP3A5, CYB5R1, ACOX2, LIPG, CHST12, GSTA2, PDK2, PGLS, PLCB1, SLC2A4, ABHD14B, MTR, PLCD3, TPK1, ABCA1, BDH2, PCK1, NDUFA13, BMP1, COX5B, SDC1, CHST3, GNB2, PLD1, IP6K3, NUBPL, GDA, ADCY4, UCP3, ACOT1, GALC, SPTLC3, SLC35D1, DCN, ADH4, CIAO2B, SDHA, COX5A, SLC25A4, HADHB, PPM1K, SLC10A1, NDUFS7, NDUFB9, CHPF, PSMD9, PFKL, COX7B, D2HGDH, NDUFA3, APOA1, GOT1, NNT, PYGB, CACNA1C, CYP51A1, ABCC3, LRP10, STX1A, MAN2C1, CRAT, LPIN2, OGDH, FTCD, COQ6, SUCLG1, ZDHHC8, ADCY6, DIO1, GNG8, HS6ST3, CSGALNACT1, GNS, NUDT4, LPL, TEAD3, CYGB, GRHPR, TEAD1, ACOX3, LIPH, INPP5A, GXYLT2, FH, GSTM4, PRELP, ITPKB, AGPAT3, APOC3, PYGM, NOS3, INPP5J, PLA2G4F, GUK1, PIP5K1C, DCT, COX6C
